Source: Rummagene, which extracts columns of genes from supplementary tables. Genes are given as human symbols even where the study used another organism, and not in the table's order.

Genes (5): CALCA, IL13, IL17A, IL1B, IL6
Column: DataSheet_1.docx-4-Unnamed_0; DataSheet_1.docx-5-Unnamed_0; DataSheet_1.docx-6-Unnamed_0
Caption: or 50 μl of saline (0.9% NaCl, B. Braun) on four consecutive days ( **Supplementary Figure 1A**)  Click here for additional data file

Paper: PMC8965562
